Paper: PMC5896227
Source: Rummagene, which extracts columns of genes from supplementary tables. Genes are given as human symbols even where the study used another organism, and not in the table's order.

Column: 4809673.f4.xlsx-ECM_Integrin_MMP-Unnamed_0
Caption: Supplemental Table 4: contains gene ontology analyses  Click here for additional data file
Genes (190): COL9A2 ADAMTS6 ITGA8 LAMA4 MMP26 VTN ITGB8 LAMC2 COL25A1 ITGAL ADAM20 MMP8 COL16A1 COL5A1 ADAM7 ADAMTSL3 MMP15 ADAMTS18 THBS2 COL5A3 ADAM19 MMP28 ITGB7 ADAM28 COL7A1 MMP14 ELN TIMP1 ITGB1 COL6A1 COL6A3 ADAM8 MMP24 ADAMTS17 ADAMTSL5 COL20A1 CD151 ADAM17 ITGA7 FN1 ITGA10 ITGAE ADAM22 COL6A2 CD44 MMP19 MMP1 ADAM29 FBLN7 ITGA2B COL12A1 COL13A1 ADAMTS20 COL3A1 TNN MMP27 ADAM30 MMP23B COL6A5 COL1A2 THBS3 TIMP2 LAMB2 MMP3 MMP12 MMP7 ITGB2 FBN1 FBLN1 ADAMTS1 ADAMTS13 ADAM15 FBN3 MMP2 COL24A1 SDC4 COL11A2 ITGAX ADAMTS4 CD81 ADAM10 FBLN2 COL8A1 LAMA2 ADAMTS7 ADAM32 ADAMTS14 FBLN5 ITGB1BP2 FBN2 COL4A2 SDC2 ITGA1 COL1A1 NMRK2 ADAMTS10 COL15A1 MMP21 COL9A1 ITGA3 MMP13 ITGA9 TNC ADAMTS16 ADAMTS2 MMP10 COL21A1 ITGA4 ADAMTS8 MMP16 CD47 ADAM23 HAS3 HAS2 ADAM9 LAMA1 LAMA5 COL4A5 ADAM21 COL17A1 ADAM11 TIMP3 COL5A2 ADAMTS5 CERT1 COL23A1 THBS4 ADAM18 ADAM12 ADAMTS15 LAMB3 COL27A1 ITGBL1 COL28A1 COL11A1 ITGA5 ITGB4 LAMB4 COL4A1 MMP17 COL4A6 ITGAM ITGAD MMP25 MMP20 HAS1 ITGA2 LAMC1 ADAMTS19 ITGB6 CD9 ITGB5 ITGB3BP THBS1 ADAMTS9 TIMP4 COL4A3 COL4A4 ADAMTSL2 MMP9 CD36 SDC3 COL19A1 COL2A1 COL8A2 ADAM2 ADAM33 ADAMTS12 COL22A1 ITGA6 ITGB1BP1 VCAN COL6A6 LAMA3 COL18A1 LAMC3 ACAN ITGB3 MMP11 ADAMTSL1 ADAMTS3 TNXB SDC1 COL10A1 LAMB1 ITGAV COL14A1 COL9A3 ITGA11 ADAMTSL4

Column: 4809673.f2.xlsx-2D-D28_vs_3D-BSA-Unnamed_8; 4809673.f2.xlsx-2D-D28_vs_3D-BSA-Unnamed_14; 4809673.f2.xlsx-2D-D28_vs_3D-BSA-Unnamed_20
Caption: Supplemental Table 2: contains FPKM data for all transcripts of all samples  Click here for additional data file
Genes (353): TMED9 TAGLN2 C12orf57 TIMP1 UQCC2 RPS15A RPL18A TAGLN MRPS28 VCAN FABP5 MPI H4C5 PTEN FBXO32 KRTCAP2 ATOX1 GLS ATP5MC1 FEM1B TMTC3 TMEM208 STYXL1 TRMT112 IL32 TAX1BP3 SKIL EEF1G HINT1 COX4I1 EDF1 NDUFB9 CERKL GAS1 PPP3CA PCNP RPS9 PSMB3 HAX1 RPSA RHOC RPL37A MT1X ECSCR RPL14 SRA1 RPL36 RPS14 OAZ1 REV3L RPL13A RPS2 ARL8A SERINC1 AIP CRKL TMEM256 COPS9 ARF6 COA3 JPT1 TMEM219 LIN37 TCF4 PQBP1 VPS28 COXFA4L3 SMIM29 RPL26 CXCL12 RPS8 PEF1 EEF1B2 CEP95 DYNLL1 ANAPC11 TNFRSF11B PPIB GLMP FBXO17 RPS29 SNRPC AP2M1 ARL2 PSMB6 ILK NXT1 WNT5A ZFAND2A MED8 NHP2 NOPCHAP1 EIF6 BNC2 RSRP1 PLP2 RPL24 KRT16 PIGO SEC13 TRIP6 KPNA6 RPL7A RPS16 HMOX2 UBC FNDC1 SEC61B NDUFB2 GSTP1 PGM2L1 HDDC3 TMEM14B ZFP36L1 AAMP RPL39 MARCKS RPL31 MRPL54 PAFAH1B2 HSD17B10 PTPN14 NR3C1 PDLIM3 RPL12 ACP2 HP1BP3 IGFBP4 VPS25 TREX1 SACM1L LIN52 NDUFS5 SH3BGRL3 AKR1C2 DPP8 MRPL24 ACVR2A SLC5A3 CINP OSBPL8 NDUFA3 LGALS1 TPI1 RPS10 SLK SELENOW ECH1 SH3GL1 RPL30 GPC6 MYL6B EXOSC5 PRPSAP2 NUTF2 SHLD1 CHCHD6 RNASEK ENPP2 RPS25 UCHL1 FGF7 MZT2B POP5 TOR1AIP2 SHMT2 RPL9 BCLAF1 SATB1 LAMTOR4 CCDC167 DCUN1D4 VPS4B PMM1 PFDN5 RAB21 DDIT3 DST OST4 SAMD8 HIGD2A FAM20A TBC1D23 U2AF1L4 AKR1C1 CNN2 NME2 ATRX TPT1 SERPINE2 S100A16 FIBP PRMT1 NDUFA11 PJA2 SH3BGR RPS21 SSR4 FAU ITPA UBL5 PDGFRA S100A13 DNAJC9 PFN1 RANBP3L FOS RPP25L PFDN2 DPM1 HOXB6 OCIAD2 UXT CHMP2A TUBA1C SERPING1 ATP5F1E COA4 SLC38A2 CREB3 RPLP0 NSD3 RPS13 S100A11 TBL1XR1 PCDH18 CCL7 TOMM22 ACTG2 HIF1A RPS5 ETHE1 RPL35A PTOV1 PHPT1 BRD8 RPL5 RPLP2 EIF1 SETD3 RPS7 SLC25A11 SMIM26 COX7C ACTG1 RHOBTB3 RPS28 MT1M GPR108 CYP1B1 BBX TALDO1 BLOC1S6 LYRM4 RPL11 GSS RGL1 PIGP DPCD RPL19 ATP6V1F RPL29 DPYSL2 DCN RPL21 MYG1 RPS3A ILRUN EMG1 BRK1 ZNHIT1 DPT COMMD4 FIS1 IGFBP5 RDX RPL18 ZNRD2 ATP6V1A NCOA3 TLE5 MT2A PPP1CB ARID2 DCXR ALDOA IFI27L2 BAG4 IFITM3 NEK7 IL1R1 PLOD3 SLIRP CCN5 EEF1D GFPT1 PSMA7 H4C3 RPL38 TACC1 RACK1 MDM2 DRAM1 ST8SIA1 CIB1 ACY1 TRPT1 NUDT4B PDLIM1 RPS12 POLR2G GMPPA CCDC159 PLAUR NDUFS4 CSNK1G2 GAPDH MRPL43 RPS3 RPLP1 NDUFA13 COX6A1 PAM16 AHR TMSB10 PSMB7 SEC62 MEA1 NDUFA7 EIF4A1 PTPRE JMJD7 RPL35 DTD1 CDV3 AKR1C3 ERI3 UQCRH GUK1 FXYD5 PRDX5 H2AC8 RPS11 PSMB4 DCPS CEMIP RPL3 NDUFB8 RPS24 RPS10-NUDT3 COX8A AEBP2 BLOC1S1

Column: 4809673.f2.xlsx-2D-D28_vs_3D-COL1-Unnamed_8; 4809673.f2.xlsx-2D-D28_vs_3D-COL1-Unnamed_14; 4809673.f2.xlsx-2D-D28_vs_3D-COL1-Unnamed_20
Caption: Supplemental Table 2: contains FPKM data for all transcripts of all samples  Click here for additional data file
Genes (223): RPLP1 GSTP1 PDCD5 CEP15 DYNLL1 EEF1B2 JAK2 RPL11 TBL1XR1 RPS10 ADAMTS5 SMUG1 RHOBTB3 C12orf57 PTPRE ACTG2 SLC20A1 BMPR1B RPL39 DPCD ATRX RPL36 ATP6V1F ACTG1 SFT2D1 H4C8 NUMB SAMD8 EEF1D FIS1 COX8A ITGAV ACTA2 PDLIM3 PLSCR4 TPI1 WNT5A SELENOW GADD45B PGM2L1 HINT1 RPL5 LGALS1 MRPL20 UBE2H COX7C TMEM258 ATP6V1A FGGY RPL19 EIF4A1 HEATR5B RDX TECR TIMP1 COX6A1 PCNP DRAM1 IFI27L2 ZFAND2A RPL12 TMEM42 NSD3 SNX27 RPS12 SEC61B OAZ1 KRTCAP2 PAFAH1B2 CRYAB CASTOR1 ECSCR PAN3 SEC61G EIF1 MT1X LAMTOR4 AKR1C3 ADAR SUPT3H LYRM4 SFXN4 EIF4EBP3 OST4 SKIL DDIT3 RPS10-NUDT3 TMEM41B NDUFA13 RPS29 H4C5 ATOX1 FAU CCN4 MMP1 RPS15A MRPL54 RPL35 OSCP1 DPY19L4 TMTC3 TACC1 SEC11C YIPF1 BAG3 NME1 UQCC5 UBL5 MRPL24 SMIM19 ANKRD28 PRDX5 RPL24 RPS3A NDUFA7 PMM1 H4C3 RPS14 PSMB3 C1QL3 NDUFS4 S100A11 SLC5A3 GAPDH CD109 LPAR1 UBC SHISA9 MT1E RPL7A MPI IFITM3 TMED1 SETD3 TPT1 BMPR2 CLEC2D RPL9 RPS21 CCDC167 ARF6 NHP2 TMEM219 RPS16 DCUN1D4 SEMA3C RPSA RPLP2 HIF1A SBNO1 EIF3K RPL31 KBTBD6 SDHC TAGLN2 NUTF2 RPL18 SLC30A7 PINX1 RPL37A IFITM2 SERTAD3 RPL38 ALDOA DCAF10 VPS28 H1-4 PTPN14 GAS1 RPL35A S100A16 RND3 DST COPS9 ATP5PD TAGLN MT2A SERTAD4 SPIN1 CINP FOS NSMCE1 DPYSL2 PDGFRA SLIRP ATP5F1E CRKL FHL2 ICAM3 TAX1BP3 RPS7 CDV3 TIMM17B GLS BTBD7 CYP1B1 ATP5MC1 RPL18A METTL21A FGF2 FAAP24 BAG4 PPIB NDUFA11 L2HGDH IL32 BRD8 RPS13 PCNX1 ABCC9 RPL29 RPS28 CLIP4 CEP95 RPS5 AEBP2 XRCC4 POP5 TST FABP5 RPS9 RPS11 RPLP0

Column: 4809673.f2.xlsx-2D-D28_vs_3D-FN-Unnamed_8; 4809673.f2.xlsx-2D-D28_vs_3D-FN-Unnamed_14; 4809673.f2.xlsx-2D-D28_vs_3D-FN-Unnamed_20
Caption: Supplemental Table 2: contains FPKM data for all transcripts of all samples  Click here for additional data file
Genes (88): CRABP2 REV3L ELOVL1 MPI RRAS NDUFA7 IL32 CXCL12 TRIM48 TPI1 EVI2A NDUFB2 ECSCR DDIT3 AKR1C1 XKR9 ORC4 PLOD1 TMEM212 DRAM1 SDCBP TMEM158 ACTG2 VIT CALD1 DPCD TNFSF10 ALG10 KRTCAP2 HIF1A RPLP1 OPHN1 MRPL24 EREG RASD1 COX6A1 DUSP6 EVI2B AAMP RGS17 UGT8 PDZD8 SLC9A4 GAS2L3 SLC5A3 DPT SERPING1 GSTP1 MARCKS KYNU PFKFB3 SPC25 EXOSC5 CBX3 PSMB4 RFC1 PPIB PTMA ACTA2 PDGFA PROS1 ZFP36L1 ODF2L RPL38 TAGLN2 RND3 AKR1C3 IGF1 RPL37A GSG1 CCL7 RPS9 METTL21A ATP6V1A SFRP2 UBL5 SELENOW ASTN2 AKR1C2 RPL18A ABCC9 APOD CEMIP MAB21L3 SHISA9 L2HGDH PTGFR CCDC167

Column: 4809673.f2.xlsx-2D-D28_vs_3D-LN-Unnamed_8; 4809673.f2.xlsx-2D-D28_vs_3D-LN-Unnamed_14; 4809673.f2.xlsx-2D-D28_vs_3D-LN-Unnamed_20
Caption: Supplemental Table 2: contains FPKM data for all transcripts of all samples  Click here for additional data file
Genes (563): CARD6 SLC35H1 KCNMB1 LPP TLK1 BRIP1 ANKH LPAR1 BCLAF1 HINT1 UGT8 TMEM41B ATP5ME DCPS RC3H1 OAZ1 TBL1XR1 EIF4A1 SERPING1 PAFAH1B2 SRSF10 RPL30 EREG MYL6 ATF4 IRS1 PCDH18 TUBA1A STXBP5 MT1M NDUFA7 SHLD1 BBX MIGA1 SLFN5 IFIT1 DNAJC3 CD164 METTL21A GUK1 FBXO32 NDUFA13 TMEM33 KRTCAP2 CAV1 CIB1 NADK2 RPL9 CHMP2A MAGOH IL1R1 NPAT RPL18A NDUFS4 TAF13 LYRM4 SLIRP MT1X APOD TOB1 RPS8 NCOA3 TRPM7 TMEM106B IDO1 DEF8 RPL13A RNASEK METTL26 POP5 SELENOW TMED2 PRICKLE2 ZSCAN29 ZC3H11A SANBR NSMCE1 PJA2 PDS5B MRPL41 CSRP2 NPTN EXPH5 RPS29 RPS16 SLC20A1 TOB2 C1orf141 GALE DDIT3 PRDX5 ATP5MC2 PRSS35 ZNF286A GOLM2 TOR3A EIF1 SERINC1 VCAN TAGLN STARD5 MAT2B COL14A1 PPIA USP34 RPLP1 TMEM258 ATP6V1F RPS4X PDZD8 LRRC58 APOBEC3A SETBP1 CALU COMMD1 MEA1 RPS9 STEAP2 DCUN1D4 TEX101 COMMD3 OLFML2A MT1E C3 ADAM10 COPS9 AKR1A1 ARID5B KANSL1L TFRC PSMB5 SLC18A2 COXFA4L3 RPS14 DCN PSMB7 XKR9 SKIL RPS5 CCDC167 UBL5 S100A11 SDHB UBC RPS13 NDUFA1 VPS26C VAMP8 ST8SIA1 VRK1 CCL11 ORC4 EMC9 IFI44L FNIP1 ADAMTS5 L2HGDH GSTK1 RPL18 RPS21 SFRP2 UQCRH NDUFV1 APOL6 DYNLT1 PDE7B PRKAR1A SASH1 KCNK2 HIF1A TMX3 TMEM67 NDUFB2 SACM1L PFDN5 DIXDC1 ATP6V1C1 FN1 SMARCD3 EEF1B2 SLC9A4 GSTP1 ATP5PD EVI5 ZFAND2A TPT1 IL32 TCF4 CBX5 ALDOA PTPN14 PTPRE TACC1 TOR1AIP2 NDUFA3 NUCKS1 LIMA1 MRPL54 COL24A1 AKR1C2 DPYSL2 FIS1 SNX27 RPS3A LUM BTBD7 TMEM212 ABCA1 SAV1 TPM1 BLOC1S1 TENT5A NME2 RPL27 SNAPC1 RPS15A RPL36 IFI27L1 IGFBP4 ITGA10 SEMA3E PSAP PPP3CA NUMB ETNK1 SEC13 ATP5F1E CPEB4 PTEN TMEM219 PSMA6 PSMB3 RPLP0 CYP1B1 RPL35A ESD RMND5A RPS10-NUDT3 SETD3 TNFAIP6 CSDE1 PPP1CB TPI1 PRDM1 RPL7A RPS3 SEL1L CEMIP ARID2 PUM1 CYP4V2 ANKRD28 RPS12 RACK1 HSPA13 RPL11 RPSA DPCD SNAI2 ACTA2 CHD4 FGF7 MIMS1 DNAJC17 RPS2 RPL37A TEN1 SLC39A14 GLI3 TNC VIM EEF1G H4C3 IFITM2 WNT5A RNF24 DIO2 DNTTIP1 TST NFAT5 FOS VPS28 GLIPR2 ATP6AP2 SATB1 SLC7A11 TM9SF2 RPL12 MANEAL ARF6 EFCAB14 TAGLN2 H1-4 MMP13 NEK7 RPL23 DPT MKLN1 VPS25 SEC61B AEBP2 PMM1 NME1-NME2 FAM20A PPIB C18orf21 IGFBP5 ROMO1 GRHPR RPL35 TOR1AIP1 MPI KPNA6 IFITM3 TALDO1 TGFBR1 NIT2 GTF2H2C AKR1C3 PDPN RTRAF ZNF264 XPO1 MRPL20 SLC31A1 MFHAS1 FAM50A GABPA OPHN1 SH3BGRL3 PPP6R3 EIF6 STYXL1 ARRDC3 EDEM3 HOOK3 ZNF106 USF3 ASNS TMEM91 ABCC9 FGF2 CCDC175 OST4 ARHGEF3 GSTZ1 RPL38 C1S CD109 ANKRD10 LAMTOR2 PDGFRA ACTG2 RRAS RAB21 TMEM158 CDV3 ADPRS RANBP3L POLR2G MAP1LC3C CEP95 SEC61G RPL24 DCAF10 DYNLL1 ADSL TMTC3 MEGF9 MYG1 SUPT3H MIER1 PCMTD1 LACC1 SLK DST DPP4 HIGD2A MYL12B ANXA2 TRAPPC2L NSD3 DDX3X RPL39 RAN GALNT15 MMP1 MRPL43 NDUFS5 MAB21L3 RND3 RPS27 AAMDC DNAJB1 MMS22L VCPIP1 RPL21 DYNLRB1 S100A16 TMSB10 MDM2 ENO1 ZBTB41 SLC5A3 SBNO1 DRAM1 ATOX1 FBXO33 PTMA PDCD5 ENPP2 BRD8 GAPDH FAU MRPL27 DSG3 MAPK12 ATP5MC1 WTAP SMAD5 KLRD1 MRPL24 BAG4 POLR1D CRKL SF3B5 TNFRSF11B CXCL12 GADD45B ATM SMIM26 S100A13 NR3C1 EBP CTSK CCL7 SHISA9 FAM110B C12orf57 PPARA COX6A1 RANBP2 H4C5 RPS25 TUBB2A PLEKHA5 RPLP2 COG5 LXN RPL3 PCNP ARPC3 RPL31 FABP5 ERAP2 NBPF10 PTGFR EDF1 ITGB8 RHOBTB3 RFTN2 PSMB4 ACBD7 ZNF493 SWI5 RPL14 TUBA1C RHOC SLC31A2 H2BC5 TVP23B PCK2 FLRT2 SLC38A2 CCDC82 VCAM1 PUM2 SEMA3C ZNF805 COX8A MT2A PGM2L1 RPS7 ATP6V1A TMED9 RPS28 EPHA10 NDUFB9 ACTG1 RPL15 ZNF292 RPL29 TEAD1 GABRB2 TUT4 NUTF2 SAR1B ECSCR CCDC159 SDHAF4 RPL19 KLHL42 RDX SEC62 IFI27L2 COX7C UBE4A COX4I1 AATF EMILIN3 LAMTOR4 HSD17B10 RPS11 CDC50A RPS24 SAMD8 AKR1B1 MRPS6 PIKFYVE DAPP1 CMC4 FBL PAN3 PHPT1 POC1B-GALNT4 IGF1 ELK4 AHCY ZNF652 TAX1BP3 SUPT16H TGFBI PENK CRABP2 BMPR2 EXOSC1 HAX1 KRT17 LIN7C STARD7 RPL5 CACUL1 RPL17 ODC1 DCP2 FHL2 HIPK2 LGALS1 GSG1 SLC30A7 TULP4 MCFD2 MED8 SERPINE2 STX8 GPC6 DNAJC16 RICTOR GLS CYB5R2 SSBP1 ZFP36L1 RPS10

Column: 4809673.f2.xlsx-3D-BSA_vs_3D-FN-Unnamed_8
Caption: Supplemental Table 2: contains FPKM data for all transcripts of all samples  Click here for additional data file
Genes (5): MAB21L3 RPS10 ITPA ZNRD2 RPL18

Column: SCI2018-4809673.nxml--Gene
Caption: associated with matrix remodeling, including endogenous ECM (Table 1), integrins (Table 2), and MMPs (**Table 3**)  Expression levels of MMPS, ADAMS, and TIMPs in hMSCs cultured for 28 days in 2D standard and 3D ECM-based structure conditionsMMP1MMP2MMP3MMP8MMP11MMP13MMP14MMP16MMP19MMP24ADAM1ADAM9ADAM10ADAM12ADAM15ADAM17ADAM19ADAM21ADAM23ADAM33TIMP1TIMP2TIMP3
Genes (22): ADAM12 MMP2 ADAM15 TIMP3 MMP19 MMP14 ADAM10 MMP24 MMP3 ADAM19 MMP11 MMP13 ADAM17 ADAM23 MMP1 ADAM9 TIMP1 ADAM21 MMP8 MMP16 TIMP2 ADAM33
